Paper: PMC10031920
Source: Rummagene, which extracts columns of genes from supplementary tables. Genes are given as human symbols even where the study used another organism, and not in the table's order.

Column: 13578_2023_1002_MOESM2_ESM.docx-0-Cluster_no
Caption: Colon cancer cells were identified by using copy number variation analysis, and **2**  Additional file 2: Table S1. The marker genes of the different cell types
Genes (12): SUPT20H, C9, TBL1XR1, C4A, C7, C12orf57, C2, C6, BBS9, C5, C3, PLAC8

Column: 13578_2023_1002_MOESM2_ESM.docx-0-Marker_genes
Caption: Colon cancer cells were identified by using copy number variation analysis, and **2**  Additional file 2: Table S1. The marker genes of the different cell types
Genes (17): CA7, ZG16, MKI67, SOX9, CXCL8, OLFM4, DUOX2, KLRB1, CCL5, CTSB, PLA2G2A, TPSB2, IL7R, CHGA, HLA-DRA, LCN2, COL3A1

Column: 13578_2023_1002_MOESM2_ESM.docx-0-Marker_genes_1
Caption: Colon cancer cells were identified by using copy number variation analysis, and **2**  Additional file 2: Table S1. The marker genes of the different cell types
Genes (18): GZMK, HLA-DRB1, SPOCK2, TOP2A, TPSAB1, JCHAIN, NCOR2, GDF15, COL1A1, S100A9, GUCA2B, AQP8, PLA2G2A, NEUROD1, AOC1, CLCA1, CCL4L2, DUSP4

Column: 13578_2023_1002_MOESM2_ESM.docx-0-Marker_genes_2
Caption: Colon cancer cells were identified by using copy number variation analysis, and **2**  Additional file 2: Table S1. The marker genes of the different cell types
Genes (15): NKG7, TNFAIP3, CPA3, SPIB, IFITM2, CENPF, CCL4, CPE, TSPYL2, HLA-DRB5, SPARCL1, TSPAN8, MUC2, MS4A12, MAF

Column: 13578_2023_1002_MOESM2_ESM.docx-0-Marker_genes_3
Caption: Colon cancer cells were identified by using copy number variation analysis, and **2**  Additional file 2: Table S1. The marker genes of the different cell types
Genes (12): FCGBP, DCN, PI3, HEPACAM2, MS4A2, PRC1, CD24, NAMPT, CA1, RUNX3, CD83, CTSD

Column: 13578_2023_1002_MOESM2_ESM.docx-0-Marker_genes_4
Caption: Colon cancer cells were identified by using copy number variation analysis, and **2**  Additional file 2: Table S1. The marker genes of the different cell types
Genes (11): MMP2, EPCAM, LYZ, GSN, C5AR1, KRT20, SLC26A3, CSF1, CD8A, ZBTB16, JCHAIN

Column: 13578_2023_1002_MOESM2_ESM.docx-0-Marker_genes_5
Caption: Colon cancer cells were identified by using copy number variation analysis, and **2**  Additional file 2: Table S1. The marker genes of the different cell types
Genes (5): FCGR3B, CLU, CXCR4, KRT20, ANO7

Column: 13578_2023_1002_MOESM2_ESM.docx-0-Marker_genes_7
Caption: Colon cancer cells were identified by using copy number variation analysis, and **2**  Additional file 2: Table S1. The marker genes of the different cell types
Genes (5): IL1B, TFF3, CTSG, TXNDC5, PIM1
